Paper: PMC11667542
Source: Rummagene, which extracts columns of genes from supplementary tables. Genes are given as human symbols even where the study used another organism, and not in the table's order.

Column: ALZ-20-8825-s007.xlsx-Ctrl_DE_VS_Ctrl_Air-Column1; ALZ-20-8825-s007.xlsx-Ctrl_DE_VS_Ctrl_Air-ENSEMBL; ALZ-20-8825-s007.xlsx-Ctrl_DE_VS_Ctrl_Air-SYMBOL
Genes (154): THOC6, GCLM, SRSF6, TXN, DDX17, XBP1, NTSR1, FHOD1, TSPAN14, RBM5, ATP2B1, LMNB2, GSDMD, EXOSC6, CHORDC1, MST1, HMOX1, CITED4, PSMA1, TNFSF18, TUBGCP6, VEGFA, IPMK, WDR41, DNAJB9, HSPA1A, CREBRF, NCOA5, LRRC45, SAMTOR, DDX5, PATZ1, FOXC2, RUFY3, INTS3, PAPOLG, ZNF76, CDK6, UCKL1, MAP1LC3B, ARL4C, SUGP2, COLEC12, CARD10, MMUT, PLEKHG4, FAM167A, ZMYM3, TRIM23, AZIN1, BLOC1S5, CCDC71L, FOXD1, SQSTM1, ILRUN, MXD3, ARRDC4, MGST1, TMEM158, OSGIN1, SNRNP70, CDK10, DNAJB1, ACAP3, UBE2W, LRRFIP2, RPL17, AKR1C1, TSPAN4, SH2B3, SH3BP2, MMGT1, DIP2A, FJX1, DNMT1, SLC7A11, HSPH1, SNED1, NQO1, PGD, TMEM126B, FMNL2, PRDX1, GCLC, EXOSC10, SERINC3, UBE2C, FBXO30, MAFG, MICALL2, PCDHGA12, RIPOR3, MAT2A, ATF3, RNF220, RRP7A, MARK3, SLC2A12, FAM20C, DPF3, BACH1, TACC3, MBNL2, RIN1, GPSM1, ATP6V1A, UBE2I, FTL, G6PD, ANKRD13D, DUSP1, RTL10, SKP1, TXNRD1, GPSM2, PLAU, CXCL1, FGF7, NPTX1, RHBDF1, DNAJB4, ACIN1, HSPA6, DAB2, KITLG, FTH1, ANGPTL4, CREM, ZNF277, ZFAND2A, AIDA, GSKIP, TGFB2, MMADHC, RHOF, TOE1, TXNIP, QTRT1, ARFGAP1, ARHGEF1, P3H4, STARD9, CNIH1, SETD7, C10orf88, UCHL1, CBLB, DIDO1, FOXF1, MRNIP, SRSF5, FAM43A, CDC42EP3, LARP1B

Column: ALZ-20-8825-s007.xlsx-AD_DE_VS_AD_Air-Column1; ALZ-20-8825-s007.xlsx-AD_DE_VS_AD_Air-ENSEMBL; ALZ-20-8825-s007.xlsx-AD_DE_VS_AD_Air-SYMBOL
Genes (567): SLK, ZNF160, C14orf132, TXNRD1, EPGN, WTIP, COL5A2, CREB1, CD93, MIER1, MZT2B, NDUFS7, C2CD5, SLC7A11, CYLD, RBM3, ACSL3, EPOP, PCSK1N, NOC4L, BDH1, TOMM5, HSP90AA1, ZKSCAN1, KHDC4, FPGS, SMG1, NID2, SLC30A1, PKN1, FKBP4, CLPP, ZNF219, DNAJB14, EGR3, TBL3, CPXM2, STK24, PLAG1, PELP1, RCBTB2, TMEM160, ZKSCAN8, CBARP, ARMCX2, BTN3A3, TMEM50B, GCLM, DNAJC3, PTAR1, DNAJA4, NR4A3, ZC2HC1A, NSD1, CAPNS1, RCC1, F3, UGGT1, KLF2, DDIT4L, IDH3B, AZIN1, IRF2BP1, SYT11, PACS1, ARHGAP20, APPL1, MYBBP1A, MRPL4, FILIP1L, TP53INP2, REX1BD, SLC20A2, ROCK1, ITGAV, TRIM5, RNF126, ARID4B, CHST2, CAMTA1, B4GALNT1, HMOX1, RPS28, APPL2, OPLAH, CAMK2B, SYNE1, BNC2, SSBP4, TMEM158, VIM, SPATA20, NXPE3, COL4A5, SEL1L, PRKAR1B, ARL6IP5, SOX9, PGAP1, PDLIM4, MAP3K11, RPS26, FAAP100, DBT, TP53BP1, KATNB1, JUND, OBSL1, ANAPC5, NDUFV1, PPP2R1A, SLC9A8, LRIF1, EMD, TLR3, NCOA2, TGFB2, DEAF1, SCARB1, PDGFRA, RIOX1, ESS2, ERF, PSMB3, TIMM50, GRHPR, NOL8, RNASEL, DRAP1, ARID2, CALR, NT5C, MARF1, TCEA2, SPSB1, ANKMY2, CASP7, PFN1, PTPN13, DHFR2, NUFIP2, OXA1L, SSBP2, ARRDC4, CLUH, BEGAIN, PRNP, IL11, P4HA1, SUV39H1, HSPE1, BCLAF1, NDUFS3, RASIP1, SH3D19, ARHGEF1, MAP2K2, NPM3, NFE2L1, SLC15A4, TMEM240, SPCS3, FBN1, DNAAF9, NUFIP1, KITLG, STT3B, GPAM, PSD3, ADGRE2, PLK3, SYDE1, TMTC3, CCDC80, KCTD9, CNTRL, MAMDC2, NQO1, PPM1G, SMARCA5, FBXO33, PNPLA8, PEX10, COX17, ADAMTS4, TBC1D32, TNFRSF12A, ABHD17C, GBP3, NUTF2, FUS, ALDOA, WDR24, EXOSC6, C1orf52, VAC14, THRAP3, MAGT1, RECK, MEST, VPS37B, NME1-NME2, TLCD3A, TSPAN31, ZNF746, TPRN, DDX1, CPSF6, MAP1A, ETV4, HSPA1B, FHIP2A, STK38L, GPX8, ISG20, TBCD, MICOS13, IRS2, LMF2, CITED4, SETX, MDH2, ZNF331, SH3GLB2, GYS1, KLHL25, AP3M2, CSRNP1, LACC1, PHF20L1, STOM, FNDC10, SEMA5A, REL, NDUFB7, PEG10, DSTYK, PUS1, RGL2, CACYBP, KLHL8, AKR1B10, PSMG4, SMARCA2, SPHK1, USP47, NECTIN2, GALNT5, CCDC86, ENTR1, RPUSD1, MLEC, ALYREF, POLR2E, CDC42EP1, EYA1, EVL, SEC63, BSG, MXD1, MRPS12, CPNE7, ATP5F1D, PLK2, ITPRIP, GOPC, YES1, TLNRD1, TLK1, ZNF268, CNTN3, SYNPO2, ZDHHC17, RAD23A, ADRM1, THBD, PAPPA, NDUFS6, BICRAL, PXN, C11orf68, ARMCX3, EIF4A2, TRIP11, EMP3, EFHD2, GAB1, XRN1, COQ4, DDR2, SUGP2, FJX1, MAP1B, ARHGAP5, PABPC4, RSRC2, PHKB, OSER1, KLF4, SCRN3, TMEM45A, FCHO2, ATP6V0A2, MEN1, ZEB1, SCN9A, PABPC5, LMAN2L, BHLHE41, NKX3-1, METRNL, CRYBG3, TRIM2, KAT6B, PIK3IP1, IMP3, NR4A1, UBC, LMF1, PTGFR, MPV17L2, FOXC2, REPIN1, ANKRD50, PYGB, SLC12A8, TMX3, AKAP9, SH3GL1, PJA2, NPHP3, CORO7, ZNF302, PTBP1, ZFP28, SP1, EMC6, PDE6D, CTU1, ZC3H7A, GPSM1, WDR54, LIG1, H2AC6, FLRT2, IRAG1, COTL1, DIP2B, HNRNPH2, FAAP20, SRM, PPDPF, MROH1, ARHGAP21, HNRNPC, KIAA0232, ITGAE, OSGIN1, KDM3B, MT2A, SLC39A6, MED27, FOXD1, HSPA1A, CMBL, SEPTIN9, FAM171B, NAGLU, RTL8C, TNPO1, BCKDK, SNCG, DCP2, CALCRL, SAFB2, CAVIN2, SRSF1, ERAP1, ITPA, EPS8, MPDZ, PCYOX1, MYPOP, JRK, CAVIN3, TNIK, ZNF628, ZNF501, LBR, TRAPPC12, SELENOO, GCNT1, TIPE3, MIA3, MED13, PIK3R6, MED23, MED25, B4GALT7, GJA1, MXRA5, HNRNPH3, DNAAF5, CEBPB, CANX, ZNF469, SHANK3, IGF2R, SULF1, ERCC1, GPS1, ACTR10, SELENOK, SSU72, MPG, APOL2, JMJD1C, RAVER1, STC1, SPINT1, ARRDC1, HSPD1, SCO2, CRACR2A, WIPI2, FOXF1, NR1D2, PRELID1, STX4, RUBCN, ATAD3A, MCAT, SCARF2, TGFB1, NPRL3, ABCD3, SCPEP1, TCF12, UPF2, ZNF644, POLR2J, ETV1, SGK1, LYPLA2, RANBP2, ABHD4, DUS1L, PHF20, NBEAL1, LPIN1, IVNS1ABP, ZNF33B, ARHGDIA, CDKN2A, FAT1, FNDC3B, OXR1, TANC1, DPM2, PREPL, PRMT1, NFATC2, GAL, DDX54, MRPS34, CFL1, SNRPB, SPATC1L, UBE2M, PNPLA2, MIF, FTL, NR2F6, STXBP3, DYRK4, CARM1, BHLHE40, SPART, MEIS3, ZFR, RASSF2, C11orf96, CST3, BAG3, FOSB, CHD4, TBL1XR1, ENTREP3, FBXO30, RNPS1, NICOL1, MCL1, SESTD1, CAP2, RBPMS, SH2B3, E2F4, ZHX1, UBE2S, TMED5, PDIA4, ENDOG, BCL3, PFAS, S1PR1, TNFAIP3, TWIST2, PDIA3, SRSF12, NR4A2, PPCS, ERO1B, MAFF, ITPR2, HSP90B1, AKAP13, WASHC4, HDIP1, PLSCR4, PTGER4, DNAJB11, PMPCA, ABCB8, RCN3, PRKAB2, OTUD5, PNMA2, MR1, ZYX, GBP1, HSPA5, NPDC1, G2E3, TBC1D22A, TES, MTHFD1L, AP1B1, NUCB2, CHGB, MLH3, PDIA6, LYST, SORBS3, RRS1, SLC52A2, CHURC1, RPL28, ANAPC16, ATP10D, WDR74, TOMM40, HSPA4L, REPS2, PCDH18, R3HDM4, KLF16, ZFYVE16, ATP2B1, HSPA6, MARCHF9, TMEM171, MSRA, KCNG1, SIN3A, CDT1, JMJD8, ZNF48

Column: ALZ-20-8825-s007.xlsx-AD_Air_VS_Ctrl_Air-Column1; ALZ-20-8825-s007.xlsx-AD_Air_VS_Ctrl_Air-ENSEMBL; ALZ-20-8825-s007.xlsx-AD_Air_VS_Ctrl_Air-SYMBOL
Genes (436): AIG1, ERI1, LZTS1, TXNRD1, DMAC2L, CNNM1, CHP1, AKR1C3, HSD17B14, TMEM132B, RPS17, CPNE3, MANEAL, ESPNL, TM7SF2, FUCA1, FREM1, HGF, PMM1, CDK6, POLI, THY1, COL16A1, SEC61A1, EPM2A, HSP90B1, QTRT2, DTX1, IGF2BP1, HSPA5, WSCD1, FBXO33, POLR3E, MMP25, MOAP1, OXSR1, SULT1C4, TBC1D4, CHRDL1, TMEM54, ATP8B1, SEC22B, CARD8, TRIM66, PCDHGA9, ATF5, TRPV2, ATP13A3, PCSK1, OCIAD2, SPON1, LFNG, EML1, KRT15, COG4, SLC5A6, NCKAP5L, HRH1, AMIGO1, FHL3, FOXD1, LRRC61, B3GALT4, APAF1, SNCAIP, SETD9, NPC1, CCDC8, CLEC2B, CASC3, BMP6, EHD4, IP6K2, NR1D1, ULK4, CD93, FES, GRK3, CRKL, MFSD6, COL15A1, ITGB3BP, KDSR, NPDC1, DOK1, LYN, PHETA2, MOB3B, CLIP4, IVNS1ABP, SNED1, PARP3, BEAN1, FMNL2, SCAMP5, C18orf54, SNUPN, DHTKD1, DAXX, LYST, SLC38A1, SAMD12, TRAF3IP2, HMCN1, CTSC, PDIA4, IQCB1, RPS6KA3, DSG2, PDE12, PTGER4, WIPF1, HRCT1, PPCS, RAB15, PHLDB1, DNALI1, CLDN11, HLA-C, RUSC1, FASTKD2, PCBP3, ALDH1L2, CUL4A, F2RL2, LIMK1, UGCG, SAMD10, PRRX2, DBN1, MICALL2, DMTN, ABTB2, CAT, GPR161, GSTM4, CD109, SNAP29, EEF1AKMT3, SLC2A10, IL1R1, USF1, AMZ1, ZNF584, ITGA11, TMED4, DRC8, MSL1, ZNF652, ITGA1, CCND3, MT1A, AKR1C2, MRNIP, SLC12A5, SLC39A4, SNPH, AK3, BEX3, TNFRSF1B, ARHGAP27, PM20D2, ZNG1A, DGKA, PRDM8, TRAPPC9, ANKRD40, SH2D5, PRKRIP1, SPTBN1, BANP, MAN1A1, ST6GALNAC3, PLCB4, GSAP, STN1, ZMIZ2, SRSF8, FYN, PITHD1, HENMT1, DNAJC12, LOC102723996, GLIS1, NR2F1, FANCC, LAMP5, PYCR2, FAM124B, RSPH9, RPUSD1, NTAQ1, CELSR2, SAMD4A, DIP2B, MAGI3, CDC5L, GLCE, ARID3A, CYP2U1, ZNF268, TLE2, LRFN5, MMP17, IGSF9B, LDAF1, FLNC, CTNS, B4GALNT1, ADAMTS5, SYTL4, ZNF155, HAPLN3, ARL16, CAPRIN2, TYW1, HTRA1, PLS1, RAVER2, ZNF281, SLC38A5, SYNGR2, TMEM181, LSG1, STXBP2, CCDC74B, SUSD1, CCDC91, FAM169A, ARHGEF25, LASP1NB, SBNO1, RGCC, H2AC25, CHI3L1, KHDC4, IGFN1, CLEC11A, NOD1, SLC35C1, PLPP7, R3HCC1, SQOR, CCHCR1, LIMA1, CD99L2, LRRC37A3, EBF1, ZNF189, CHRNE, TRIM22, POU3F3, C1orf115, ARL9, TEK, COL3A1, KATNB1, ZNF593, GAL3ST4, PRRX1, SHPK, DNAJB1, TMEM69, ANKRD29, MTSS1, GRHL3, MCCC2, CSGALNACT1, PLEKHN1, PIDD1, PLSCR1, RPS14, USP36, CREB5, STX4, RAI14, HVCN1, ALG1, SNAI2, GTPBP6, ASIC1, PELO, LAMA2, ENTPD7, LEMD2, ACOX3, PLXNB2, SPTBN2, BCL2L13, LACTB, STX2, FAH, UROS, UTP25, PTPRN, CCDC93, CCDC68, PLPBP, CD22, MICAL1, TBC1D9B, XG, PPA2, MOCOS, YARS1, CHORDC1, CMTM1, LHFPL2, CRELD1, SLC29A2, SPAG7, MMUT, ELP5, TBC1D16, C12orf43, LRRFIP2, NPTX1, DHRS1, TFRC, ZNF100, AGAP1, STAMBPL1, AKR1C1, MAP7, SINHCAF, TSKU, STAP2, OSBPL5, STEAP3, SMURF2, OLFM1, CCDC184, DUSP28, IFT38, SRR, TRIM61, SEMA3A, ALDH1A2, PFKL, EVA1C, CDK14, TNFSF18, C1QTNF1, ARHGEF40, DLL3, XRCC1, RBP1, TRIB3, IGDCC4, STAT1, CASP10, SHC3, CHPT1, DNASE1L1, RAPGEFL1, IFI44L, GSDME, ARSD, MCOLN3, L1TD1, ZXDC, PHKA1, THNSL2, AGRN, HEBP1, LRPPRC, PCBD1, PCDHGA5, TIPE1, ZBTB38, POPDC1, SHROOM3, C3orf18, RPAP1, HACE1, QNG1, KRT34, SYTL5, DLL4, MAPK13, EIF2AK4, FLRT2, AKAP12, AKR1B1, GGPS1, SPON2, PRPH2, SPRY4, CYGB, TMEM132A, SANBR, ICOSLG, TPD52L1, PMP22, SSC5D, RFNG, C11orf68, UBE2D4, INPP4B, SAMD14, NDUFB11, CHST15, CCDC74A, ABCA3, PRELID3B, CHURC1, ANKH, HELZ2, HEYL, ASPNAT, GPX7, ARHGAP6, SEMA7A, XAF1, ADCY5, FZD1, CACNA2D3, CEP85, ANKIB1, AFG3L2, LONP1, TNFRSF19, CUL4B, CCDC188, EPS8L1, UBL4A, SNX21, LSM12, GPD2, LIMD2, PITPNM1, WNK4, NLGN1, MTERF4, SMAD9, PRKAA2

Column: ALZ-20-8825-s003.xlsx-AD_Significant_Features-Ctrl_DE_VS_Ctrl_Air
Genes (18): ATP2B1, TXN, TMEM126B, DPF3, CDK6, SLC7A11, NQO1, UBE2I, DUSP1, KITLG, MMUT, ANGPTL4, FMNL2, ACIN1, PSMA1, TGFB2, PLAU, VEGFA
